Paper: PMC10008192
Gene lists read by software from the paper's tables and supplementary files (Rummagene). Names were converted to human gene symbols, whatever the organism studied; row order is not kept.

Column: main.nxml--Variables
Caption: a positive association [adjusted β (95% C.I) 18.4 (6.3, 30.6), p = 0.003] ( **Table 1**)  Regression analysis for the association between 25(OH)D levels with various study parametersIL2IL6IFN-γIL4IL10TGF-βLPA1,25(OH)2D
Genes (5): IL10 IL4 IL6 IL2 LPA
